Source: Rummagene, which extracts columns of genes from supplementary tables. Genes are given as human symbols even where the study used another organism, and not in the table's order.

Genes (87): ALS2 APOBEC3G ARHGAP5 ATF3 BEX4 BMI1 CABP1 CALCA CCNL1 CD68 CDKL4 CHD2 CLK1 COL16A1 COQ8A CPLANE1 CTAG1A CXCL14 CYP3A5 CYP3A7 DNAJB4 EREG ETNK1 FBLL1 FBXO32 FGFR1OP2 FHIP2A FOXD1 FOXN2 GCC2 GEM GLS HSPA6 IDS IFIT2 IRS2 LRRC38 LUC7L3 MAP3K8 MPZL3 MSMB NABP1 NR0B1 ORM1 ORMDL1 PANK3 PAQR6 PCK1 PER2 POF1B PPP1R15A PPTC7 PRB2 PRB4 RANBP2 RASD1 RIF1 RNMT RTL5 SCG5 SLC30A7 SMG1 SPATA13 SPTLC3 SUN1 SUPV3L1 TENT5A TMED5 TOB1 TRIB1 TSNAX TSPYL2 ZBTB43 ZNF121 ZNF217 ZNF254 ZNF260 ZNF267 ZNF286A ZNF326 ZNF429 ZNF518A ZNF675 ZNF727 ZNF738 ZNF765 ZNF85
Column: oncotarget-07-86766-s004.xlsx-Sheet1-UP-REGULATED_PROBES
Caption: found 223 concordant overlapping genes, of which 75 down-and 148 up-regulated after trabectedin treatment (**Supplementary Table S5A-S5B**)

Genes (62): ACOT7 ACTBL2 ACTN1 ADRA2C ANXA6 BCL11A C1QB C4B CADM1 CBX5 CCL2 CCNJL CDH2 CLDN2 COL12A1 COL1A2 COL4A2 DAB2 DMD DPYSL3 FDFT1 GLI3 H3C10 HMGA2 HSPG2 IGF2BP3 ITSN1 KCNMB4 KIF26B LAMB1 LGALS1 LSS LTB LUM MMP7 MVB12B NAV2 NEURL1B PHF19 PLA2G4A PLAU PLCE1 PLP2 PMEPA1 PRIM2 RGL1 SAPCD2 SCFD2 SNTB2 SPINK5 STAU2 STOX2 SYK SYNGR1 TPM1 TTC7B UBASH3B VIM WNT7A WNT7B ZDHHC14 ZFPM1
Column: oncotarget-07-86766-s004.xlsx-Sheet1-DOWN-REGULATED_PROBES
Caption: found 223 concordant overlapping genes, of which 75 down-and 148 up-regulated after trabectedin treatment (**Supplementary Table S5A-S5B**)

Paper: PMC5349952
